Source: Rummagene, which extracts columns of genes from supplementary tables. Genes are given as human symbols even where the study used another organism, and not in the table's order.

Genes (6): GOLM1 CCPG1 MSI1 ARHGEF4 DISC1 SERF2
Column: ijms-25-05758.nxml-Table_2-Gene

Paper: PMC11171586
